Paper: PMC10164904
Source: Rummagene, which extracts columns of genes from supplementary tables. Genes are given as human symbols even where the study used another organism, and not in the table's order.

Column: mmc1.xlsx-Table_S2-Unnamed_1
Caption: Supporting Tables S1–S3
Genes (7): CREB3 PMS1 ADGRL2 CHTF18 UIMC1 CASD1 TRIM33

Column: mmc1.xlsx-Table_S2-Unnamed_3
Caption: Supporting Tables S1–S3
Genes (10): DRAP1 PARP11 RNF169 HERC2 SEPTIN7 SSRP1 MSH3 ORC2 BAZ2B TGFBR1

Column: mmc1.xlsx-Table_S2-Unnamed_5
Caption: Supporting Tables S1–S3
Genes (10): TET1 PWWP2A BUD13 CTNNBL1 PWWP2B MPHOSPH8 PHTF1 PPP2R3B ACE ATF7IP2
